Gene lists read by software from the paper's tables and supplementary files (Rummagene). Names were converted to human gene symbols, whatever the organism studied; row order is not kept.

Genes (13): CRTC2, CSNK1D, DEPTOR, F11R, MAPK14, NTRK1, PPP2CA, PPP2R2A, PPP2R5A, PTP4A3, SDC2, SHC1, YWHAZ
Column: ol-19-06-3971.nxml--Gene_symbol
Caption: to show yhwaz neighboring genes that were altered with a frequency >15% (Fig. 3B; **Table V**)  Type and frequency of yhwaz neighbor gene alterations in patients with hepatocellular carcinomaYWHAZAGPT1CRTC2CSNK1DDEPTORF11RMAPK14NTRK1PPP2CAPPP2R2APPP2R5APTP4A3SDC2SHC1

Paper: PMC7202284
